Source: Rummagene, which extracts columns of genes from supplementary tables. Genes are given as human symbols even where the study used another organism, and not in the table's order.

Genes (7): ACTB ATM ATR CAT GSR OGG1 SOD2
Column: RA-014-D4RA06874B-s001.pdf-1-Gene_symbol

Paper: PMC11556459
